Paper: PMC8805720
Gene lists read by software from the paper's tables and supplementary files (Rummagene). Names were converted to human gene symbols, whatever the organism studied; row order is not kept.

Column: supp_gr.275509.121_Supplemental_Table_S2.xlsx-Table_S2-Analysis_of_white_and_brown_preadipocyte_snRNA-seq_dataset
Caption: Supplemental Material
Genes (126): MFAP5 ITGBL1 SEMA3C ADAMTS16 RFX8 NFIB LIMCH1 XYLT1 TGFB2 PALLD TFPI2 PID1 LMNA CCND1 HAS2 PRUNE2 ASB18 NALCN PSG4 BAALC COLEC12 PI16 PLCL1 PGF HIP1 INPP4B CACHD1 CEMIP IGFBP6 NHS SYT1 PODXL VASN MYL9 SULF1 AHNAK HS3ST3A1 SBSPON STAC ARHGAP18 COL4A2 RELN CNN1 ECM1 MOXD1 UBASH3B EDIL3 LYPD1 KSR1 BMERB1 CCN2 DCLK1 TLE4 COL6A1 CACNG8 LAMA4 SIM2 PAX3 PTPRQ SERPINE2 LUZP2 PAMR1 IL1RAPL1 KIRREL3 RGS7BP MBNL2 TCF21 ABI3BP EPHA5 MCC MMP2 PRICKLE1 BMP4 DMD ROR1 HMCN1 ANOS1 CDH13 KCNMA1 EMB ABCC4 MYH11 GREM1 EYA2 PRKCA MDGA1 PLAT MMP1 CNTNAP3B FBN1 SAMD12 ANKRD1 ITGB8 NTNG1 MEST ZNF704 S100A4 RGS4 ATP8B1 COL4A5 KRT18 DLGAP1 ACAN NRXN3 DOP1A BST2 PDGFRA TNXB SEMA5A PBX1 MID1 DNAH11 ADARB1 COL6A2 RPL39L TAGLN PDE1C CTSK CCBE1 MAP3K7CL BICC1 CAMK1D ZFPM2 FST CHST11 CD109

Column: supp_gr.275509.121_Supplemental_Table_S1.xlsx-Table_S1-Analysis_of_white_and_brown_preadipocyte_scRNA-seq_dataset
Caption: Supplemental Material
Genes (360): ARHGAP18 FDPS LTBP1 CACNA1A LARGE1 TAGLN VIM CDH2 THBD FERMT2 ANKRD10 BATF3 MVD BST1 MYL12A MT2A TUBB4B HAPLN1 LRMDA EMB GSTP1 DUSP2 TGFB2 LRRC32 LAMP1 MARCKSL1 PITPNC1 RPL39L PSMB1 TFDP1 ATP6V0B POSTN TKT CDH13 LIMS2 ACAN EI24 KCNJ2 PAWR MYL9 RND3 STC2 EREG SECTM1 CTSK UBASH3B BID ANKRD1 MME IFIT1 SCUBE3 MID1 BMERB1 CCDC85B MTHFD2L KCNQ5 TES SOX4 SRGN OSR2 PDE10A NTN4 SIM2 IFIT2 CRIP2 DSP CYP1B1 COL6A2 CAMK2N1 PCID2 CEBPB QSOX1 PHLDA1 CLIC3 TSC22D1 UPF3A TNFRSF11B NTNG1 NHERF2 PDZRN3 NEFM MAP3K7CL PDLIM1 PRSS3 CDA UBE2S RCC1 ZFPM2 PI16 SEMA3C SULF1 HES4 HOXB2 DPYSL3 HS3ST3A1 PKIG MAP1A MZT1 LMO7 RNF24 COLEC12 CNTNAP3B COPRS BAIAP2L2 COL6A1 COX7A1 HES1 DLGAP1 PDGFRA FBLIM1 SLC16A3 NLRP1 TCF21 ENPP2 SYNGR2 MXRA8 ADM NAV3 MALL SFRP1 NGF AOPEP CHMP6 FAM20C CNRIP1 NBL1 FRMD5 MYH10 ISCU MEST NEK7 S100A4 IRS1 CD70 HMGA2 SMIM3 CYSTM1 SBSPON TGFBR2 STAC CTSB ACTN1 HSP90AB1 NEXN PTX3 ROR1 NDUFAF8 CALD1 ISG15 METTL9 GATA6 MDK GALNT1 SNTB1 TFPI2 ABHD2 SLC17A9 CCN2 MT1X MGARP DCTPP1 PRKCA CRABP2 CRYAB MFAP5 LYPD1 COL4A1 CARS2 COL6A3 CRIP1 HHIP IFIT3 WNT7B EMP1 CDH11 NRXN3 HIP1 CHMP2A BMP4 OLFML3 LMO2 IFITM2 TIMM8B AKR1C1 GREM1 ISG20 PRUNE2 FGF5 FST RGS4 MYL12B DCN HMCN1 C1orf122 ARL16 PAMR1 ANK3 BAALC GRIK2 FH TIMP1 ADAMTSL1 COMMD6 CD68 ITGBL1 ANAPC11 FBLN2 LUZP2 IGFBP7 LMNA DGKI PAX3 IER3 DIAPH3 BGN HCFC1R1 GNG11 LUM CNN1 SMAP2 EFEMP1 LARP6 DUSP23 PHLDA2 RELN FBXO32 COL4A2 AUTS2 MAP1LC3B NPC2 UGDH TGFB1 ACOT7 XYLT1 IGFBP5 STK32B SYT1 MOXD1 ACTA2 TNIK MT1E ANOS1 CCND1 THBS1 LY6K FTH1 PID1 LIMCH1 DEPTOR TM4SF1 PRRX1 TMEM255B DHCR24 DDAH1 MAMSTR HAS2 OAF PTGS1 MBNL2 GLIS1 PDLIM7 CUL4A KCNMA1 CTHRC1 EBF3 CYGB RBPJ PLAU PTGES CAMK2D CD248 HSP90AA1 BST2 CTSC NNMT ECM1 TRIM58 SLC7A11 SEMA5A MYO1D IFITM3 CAMK1D SEPTIN9 KRT7 MVP LGMN PLS3 IGFBP4 TNFRSF12A HMGA1 MPG ALDH1A3 ACTB CENPV ID1 GPRC5A FBLN1 BACH1 PRPS1 LPXN TNC PRSS23 IPO5 GADD45A PENK CAVIN3 NAV2 SLC25A4 KCTD8 DSEL TWIST2 LAMA4 PGF LAGE3 CXCL8 IGFBP6 SCG5 NPPB PLPP2 ECHDC3 IGFBP3 APLP2 LAYN HSPA1A METRNL STEAP1 MMP1 ARF4 SLIT2 TGFBR3 PLIN2 EDIL3 VASN HMOX1 CD109 IFI6 SOD3 CLMP TMEM119 OXTR ANPEP KRT18 PEG10 SERPINE2 ODC1 ACAT2 PSD3 AK5 SOCS3 SERINC2 EXT1 TERF1 MMP3 PLCL1 SMIM14 PCOLCE SPON2 EVA1B PLAC9 MRPS6
